Paper: PMC8384419
Gene lists read by software from the paper's tables and supplementary files (Rummagene). Names were converted to human gene symbols, whatever the organism studied; row order is not kept.

Column: elife-60747-supp1.xlsx-Table_S2_-_Copy_of_heatmap_gene-Table_S1_Gene_expression_signature
Caption: identification of a gene signature characteristic of iP-derived organoids (henceforth ‘iP-signature’) (Figure 5A and **Supplementary file 1**)  Gene expression signature
Genes (350): ACAP1, ACSS1, ADAM15, ADAMTS1, ADAMTS14, ADRA2C, AGAP5, AGMO, AIFM2, AKR1B10, AKR1C2, AKT3, ALDH3A1, AMN, ANK1, ANKRD50, ANO1, APBB1IP, APLP1, APOL1, AQP3, ARHGAP45, ATF3, AUTS2, B3GALT5, BEX5, BHLHE41, BPIFB1, BRSK2, BTNL9, C11orf86, C12orf60, C2CD4A, C2CD4B, C2orf72, CA12, CA14, CA2, CALB2, CALCB, CAPN8, CAPN9, CASP4, CCDC124, CCDC24, CCDC74A, CCNA1, CCNB3, CD14, CDH5, CDHR3, CDHR5, CDKL1, CDKN2A, CEACAM5, CELF2, CELSR3, CENPC, CES4A, CHST11, CIDEC, CIMAP2, CLDN18, CLRN3, CLTRN, CNOT1, CNTN1, CNTNAP2, COL4A1, COPG2, CORO1A, CPE, CREG2, CST6, CTC1, CYP1A1, CYP2C18, CYP2C19, CYP3A4, CYP4F2, CYSTM1, DACT2, DCLK1, DHRS11, DHRS13, DHRS2, DIAPH2, DIO1, DKK3, DNAH12, DNHD1, DPCD, DRC3, DRC5, DRC9, DUSP10, ECM1, EEF1AKMT3, EFEMP1, EGR1, EHD2, ELFN2, EPSTI1, ETV4, EVA1B, EVC, FABP1, FBLL1, FGA, FHAD1, FKBP11, FLI1, FOSB, FOXD2, GABBR1, GABRB3, GALK1, GASK1B, GATA2, GATA5, GCK, GCNA, GKN1, GKN2, GLMN, GNA15, GPA33, GPRIN2, GRIN3B, GRK4, GSTA1, GSTM4, GYG2, GZF1, HEPH, HHAT, HHIP, HLA-DMA, HLA-DQB1, HLA-DRA, HNRNPA0, HPDL, HYAL2, ICAM1, IFI27, IFITM1, IFITM2, IFT52, IGFL1, IL1R2, IL2RG, IL33R, IMPA2, IRAK2, IRF8, JUN, KCNH3, KCNH8, KCNN1, KCNQ4, KCNS1, KIF13A, KLF2, KLHL14, KLHL17, KLK10, KRT13, KRT16, LGALS1, LNP1, LOXL4, LRG1, LRRC75A, LUM, LYPD6, LYPD6B, MAPK11, MCRIP1, MDP1, ME1, MECOM, MED21, MFAP5, MGMT, MLF1, MMP1, MMP24, MOGAT3, MT1G, MT2A, MUC17, MUC5AC, MUC6, MUCL3, MX1, MYEOV, MYLK, MYZAP, NAGPA, NBPF14, NBPF3, NDRG4, NEDD8-MDP1, NEURL2, NHERF4, NICOL1, NKAPL, NOSTRIN, NR1H4, OAZ2, ODAM, PAH, PALMD, PASK, PCK1, PDE4C, PDZK1, PEX11G, PF4, PFDN4, PGC, PGF, PIDD1, PIGB, PINLYP, PKIG, PLEKHG5, POU2AF3, PPBP, PRMT1, PRODH, PRSS21, PSAPL1, PSCA, PTGER2, PTGES, PTHLH, PTK7, RAB6B, RAET1G, RAPGEF3, RASSF9, RBIS, REG4, RGN, RMI2, RNASET2, RNF144B, RNF157, RPL18A, RPL6, RPS5, RPS6KA6, RPS9, RUSC2, S100A4, S100A9, SALL1, SCUBE2, SDF2L1, SEC16B, SERPINB2, SERTAD1, SESN3, SH3BP5, SH3BP5L, SHANK3, SIMC1, SIRPA, SLC11A1, SLC12A8, SLC13A3, SLC14A1, SLC16A1, SLC16A14, SLC17A9, SLC2A3, SLC35F3, SLC39A5, SLC43A1, SLC6A12, SLC6A19, SLC6A20, SLC7A7, SLC9A4, SLCO2B1, SOWAHD, SOX8, SPC24, SPINK1, SPINK4, SPMIP4, SPP1, SPRR1A, ST6GAL2, ST8SIA6, STING1, STMN2, SULT1B1, SULT1C2, SULT4A1, SYNC, SYNE1, SYT17, SYT5, SYT8, TCF15, TFF1, TFF2, TIMP2, TIMP4, TLR6, TM4SF5, TM6SF2, TMEM213, TMEM229B, TMEM231, TMEM253, TMEM38A, TMEM86B, TNFRSF1B, TNNI2, TRAPPC5, TSKU, TSPAN13, TSSC4, TTC39A, TUBA8, U2AF2, UAP1L1, UBD, UCHL1, UGT1A1, UGT2B11, UGT2B7, USP18, USPL1, UVSSA, VWCE, WNK2, WSCD1, ZBED3, ZFP57, ZG16B, ZIK1, ZNF239, ZNF488, ZNF551, ZNF765, ZXDC

Column: elife-60747-supp1.xlsx-all_genes-Unnamed_0
Caption: identification of a gene signature characteristic of iP-derived organoids (henceforth ‘iP-signature’) (Figure 5A and **Supplementary file 1**)  Gene expression signature
Genes (355): ACAP1, ACSS1, ADAM15, ADAMTS1, ADAMTS14, ADRA2C, AGAP5, AGMO, AIFM2, AKR1B10, AKR1C2, AKT3, ALDH3A1, AMN, ANK1, ANKRD50, ANO1, APBB1IP, APLP1, APOL1, AQP3, ARHGAP45, ATF3, AUTS2, B3GALT5, BEX5, BHLHE41, BPIFB1, BRSK2, BTNL9, C11orf86, C12orf60, C2CD4A, C2CD4B, C2orf72, CA12, CA14, CA2, CALB2, CALCB, CAPN8, CAPN9, CASP4, CCDC124, CCDC24, CCDC74A, CCNA1, CCNB3, CD14, CDH5, CDHR3, CDHR5, CDKL1, CDKN2A, CEACAM5, CELF2, CELSR3, CENPC, CENPVL1, CES4A, CHST11, CIDEC, CIMAP2, CLDN18, CLRN3, CLTRN, CNOT1, CNTN1, CNTNAP2, COL4A1, COPG2, CORO1A, CPE, CREG2, CST6, CTC1, CYP1A1, CYP2C18, CYP2C19, CYP3A4, CYP4F2, CYSTM1, DACT2, DCLK1, DHRS11, DHRS13, DHRS2, DIAPH2, DIO1, DKK3, DNAH12, DNHD1, DPCD, DRC3, DRC5, DRC9, DUSP10, ECM1, EEF1AKMT3, EFEMP1, EGR1, EHD2, ELFN2, EPSTI1, ETV4, EVA1B, EVC, FABP1, FBLL1, FGA, FHAD1, FKBP11, FLI1, FOSB, FOXD2, GABBR1, GABRB3, GALK1, GASK1B, GATA2, GATA5, GCK, GCNA, GKN1, GKN2, GLMN, GNA15, GPA33, GPRIN2, GRIN3B, GRK4, GSTA1, GSTM4, GYG2, GZF1, HEPH, HHAT, HHIP, HLA-DMA, HLA-DQB1, HLA-DRA, HNRNPA0, HPDL, HYAL2, ICAM1, IFI27, IFITM1, IFITM2, IFT52, IGFL1, IL1R2, IL2RG, IL33R, IMPA2, IRAK2, IRF8, JUN, KCNH3, KCNH8, KCNN1, KCNQ4, KCNS1, KIF13A, KLF2, KLHL14, KLHL17, KLK10, KRT13, KRT16, LGALS1, LNP1, LOXL4, LRG1, LRRC75A, LUM, LYPD6, LYPD6B, MAPK11, MCRIP1, MDP1, ME1, MECOM, MED21, MFAP5, MGMT, MLF1, MMP1, MMP24, MOGAT3, MT1G, MT2A, MUC17, MUC5AC, MUC6, MUCL3, MX1, MYEOV, MYLK, MYZAP, NAGPA, NBPF14, NBPF3, NDRG4, NEDD8-MDP1, NEURL2, NHERF4, NICOL1, NKAPL, NOSTRIN, NR1H4, OAZ2, ODAM, PAH, PALMD, PASK, PCK1, PDE4C, PDZK1, PEX11G, PF4, PFDN4, PGC, PGF, PIDD1, PIGB, PINLYP, PKIG, PLEKHG5, POU2AF3, PPBP, PRMT1, PRODH, PRSS21, PSAPL1, PSCA, PTGER2, PTGES, PTHLH, PTK7, RAB6B, RAET1G, RAPGEF3, RASSF9, RBIS, REG4, RGN, RMI2, RNASET2, RNF144B, RNF157, RPL18A, RPL6, RPS5, RPS6KA6, RPS9, RUSC2, S100A4, S100A9, SALL1, SCUBE2, SDF2L1, SEC16B, SERPINB2, SERTAD1, SESN3, SH3BP5, SH3BP5L, SHANK3, SIMC1, SIRPA, SLC11A1, SLC12A8, SLC13A3, SLC14A1, SLC16A1, SLC16A14, SLC17A9, SLC2A3, SLC35F3, SLC39A5, SLC43A1, SLC6A12, SLC6A19, SLC6A20, SLC7A7, SLC9A4, SLCO2B1, SOWAHD, SOX8, SPATA32, SPC24, SPINK1, SPINK4, SPMIP4, SPON1, SPP1, SPRR1A, ST6GAL2, ST8SIA6, STING1, STMN2, SULT1B1, SULT1C2, SULT4A1, SYNC, SYNE1, SYT17, SYT5, SYT8, TCF15, TFF1, TFF2, TIMP2, TIMP4, TLR6, TM4SF5, TM6SF2, TMEM213, TMEM229B, TMEM231, TMEM238L, TMEM253, TMEM38A, TMEM86B, TNFRSF1B, TNNI2, TRAPPC5, TSKU, TSPAN13, TSSC4, TTC39A, TUBA8, U2AF2, UAP1L1, UBD, UCHL1, UGT1A1, UGT2B11, UGT2B7, USP18, USPL1, UVSSA, VWCE, WNK2, WSCD1, ZBED3, ZFP57, ZG16B, ZIK1, ZNF239, ZNF254, ZNF488, ZNF551, ZNF765, ZXDC
